Paper: PMC5513067
Source: Rummagene, which extracts columns of genes from supplementary tables. Genes are given as human symbols even where the study used another organism, and not in the table's order.

Column: supp_059659.116_Supplemental_Table_S1.xlsx-SMG_sensitive_windows_new_txt-Unnamed_1
Caption: Supplemental Material
Genes (1428): AAAS, AACS, AADAT, AAMP, AARS2, ABCA7, ABCC6, ABHD11, ABHD14B, ACADS, ACADVL, ACAT1, ACD, ACIN1, ACP2, ACTG1, ACTN1, ACTN4, ACTR1A, ACTR8, ACVR1B, ACY1, ADAM15, ADAMTSL5, ADARB1, ADARB2, ADCY9, ADGRA2, ADGRB2, ADISSP, ADM, ADORA2B, ADPGK, AEN, AGAP3, AGFG1, AGMAT, AGRN, AHCYL2, AK3, AKAP13, AKAP8, AKAP8L, AKIP1, AKIRIN1, AKT1, ALAD, ALDH16A1, ALDH18A1, ALDH2, ALDH3B2, ALDOA, ALG13, ALG3, ALKBH4, ALYREF, AMDHD1, AMDHD2, AMFR, AMIGO2, AMPD2, ANAPC13, ANAPC2, ANGPTL4, ANKLE1, ANKMY1, ANKRD13B, ANKRD13D, ANKRD23, ANKRD50, ANKRD54, ANKRD9, ANKS3, ANO7, ANXA11, ANXA2, AOPEP, AP1AR, AP2A1, AP2M1, AP2S1, AP3S2, AP5Z1, APBA3, API5, APTX, ARAP3, ARF5, ARFGAP1, ARHGDIA, ARHGEF16, ARHGEF3, ARK2C, ARK2N, ARMC6, ARMC7, ARPC2, ARPC5L, ARRB1, ARV1, ASAP3, ASB1, ASH2L, ASIC1, ASMTL, ASPHD1, ASS1, ATAD3B, ATG2A, ATG3, ATG4B, ATG4D, ATOH8, ATP13A1, ATP1B3, ATP5F1D, ATP5MG, ATP5PF, ATP6V0E2, ATRIP, AURKAIP1, AXL, B3GALNT1, B3GALT6, B3GAT3, B4GALNT1, B4GALT2, B4GALT7, BABAM1, BACC1, BACE2, BAIAP2, BANP, BASP1, BCAP31, BCKDK, BCL2L11, BCL7B, BGN, BID, BIN3, BIRC2, BLOC1S5, BMP1, BMP6, BMP8A, BMP8B, BRAT1, BRCC3, BRD2, BRICD5, BSG, BTBD19, BTBD6, BTG3, C14orf93, C1QBP, C1orf159, C1orf35, C2orf69, C6orf136, C8orf33, CACNB1, CADM1, CALD1, CALR, CAMKK2, CAMTA2, CAPN1, CAPN10, CAPN2, CARS2, CASP2, CAVIN1, CBX6, CCDC106, CCDC142, CCDC22, CCDC50, CCDC57, CCDC59, CCDC85B, CCND1, CCNF, CCNI, CCNL2, CCNO, CCT4, CCT5, CCT7, CD151, CD164, CD302, CD46, CD99L2, CDA, CDC20, CDC34, CDC50A, CDIPT, CDK10, CDK16, CDK20, CDK2AP2, CDK5RAP2, CDK9, CDKN1A, CDPF1, CDT1, CELA2A, CENPL, CENPV, CEP192, CEP20, CEP43, CEP55, CEP68, CEP72, CERCAM, CFAP119, CFAP410, CFHR1, CHCHD5, CHD2, CHMP2B, CHTOP, CIAO2A, CIBAR1, CIDEC, CILK1, CLDN15, CLIC3, CLK1, CLMB, CLN6, CLPP, CLPTM1L, CLSTN1, CLSTN2, CMBL, CMSS1, CNDP2, CNN2, CNOT12, COA4, COA5, COASY, COG5, COL16A1, COL1A1, COL7A1, COMMD5, COMP, COMTD1, COPB1, COQ8B, CORO1B, CORO7, COTL1, COX15, COX17, COX19, COX5B, CPM, CPNE7, CPPED1, CPSF1, CREBZF, CRELD2, CRIP2, CRIPT, CRISPLD1, CRTAP, CSGALNACT1, CSNK1A1, CSNK1D, CSNK1G2, CST3, CTBP1, CTSB, CTSD, CTSF, CTTN, CTU1, CUL4A, CUL9, CXXC5, CYB561, CYB561D2, CYBA, CYTH3, CZIB, D2HGDH, DAPK3, DBN1, DCAF5, DCAF7, DCPS, DCTN1, DDX11, DDX19A, DDX19B, DDX21, DDX47, DDX49, DDX54, DDX55, DDX56, DDX6, DEAF1, DECR2, DEDD, DEDD2, DEF8, DEGS1, DENND1B, DENND2B, DENND4B, DENND6B, DEPDC5, DERL2, DERL3, DES, DFFA, DGCR6, DGKZ, DGLUCY, DHRS13, DHRS3, DHX15, DHX36, DHX38, DIP2A, DIS3L2, DLST, DMAC2, DMAP1, DMKN, DNAAF5, DNAJB12, DNAJB6, DNAJC11, DNAJC19, DNAJC4, DNAJC5, DNASE1L2, DOCK6, DOHH, DOK1, DPH1, DPH2, DPP3, DPP9, DRG2, DROSHA, DSTN, DTNBP1, DUSP1, DUSP14, DUSP22, DVL2, DXO, DYNC1LI2, DYNC2I2, DYRK1B, DZIP1, DZIP3, E2F8, ECEL1, ECI2, EEF2, EEFSEC, EFNA1, EGFR, EGLN2, EHMT2, EIF2B2, EIF2B5, EIF3A, EIF3F, EIF4A2, ELANE, ELP6, EMC10, EML2, EML3, ENG, ENGASE, ENO1, ENO2, ENTPD6, ENTR1, ENTREP3, EP400, EPHA2, EPHB4, EPOR, ERCC2, ERCC5, ERI3, ESPL1, ESRRA, ETF1, ETFA, ETFB, EVA1C, EXD3, EXO1, EXTL3, FAAP100, FABP5, FADD, FADS1, FADS3, FAH, FAM110D, FAM120A, FAM120AOS, FAM156A, FAM234A, FAM241B, FAM50B, FAM89B, FANCD2, FARSA, FASN, FASTKD3, FBLN1, FBRSL1, FBXL15, FBXL6, FBXL8, FBXO28, FBXO7, FBXW11, FBXW4, FBXW5, FBXW9, FCF1, FCSK, FDPS, FDX2, FERMT2, FGFR4, FHIP1B, FHL1, FHL3, FIBP, FKBP10, FKBP11, FKBP1A, FKBP8, FKBP9, FLII, FLNA, FLYWCH1, FNBP4, FNIP2, FOXP1, FOXRED2, FTL, FUNDC1, FUOM, FZD4, G3BP1, GADD45A, GADD45B, GAK, GALNT9, GAMT, GAR1, GATD1, GBA2, GCN1, GDPD5, GET4, GFOD1, GFOD2, GFUS, GGA1, GGT1, GGTLC2, GGTLC3, GLB1, GLIPR2, GLTP, GLUL, GMDS, GMPPB, GNB1, GNB4, GOLGA1, GOLGA2, GOLGA5, GOLPH3, GOPC, GOT1, GOT2, GPATCH4, GPI, GPR63, GPRC5C, GPS1, GPT, GRINA, GRK2, GRTP1, GRWD1, GSR, GSTK1, GSTP1, GTF2IRD2, GTF3A, GYG1, H2AC20, H2AC4, H2BC12, H2BC15, H3C4, HABP4, HADHA, HAUS4, HDDC3, HDGF, HDHD5, HDLBP, HERC1, HEXA, HEXD, HEXIM1, HEXIM2, HGS, HIGD1A, HINT2, HLX, HMGA1, HMOX1, HNRNPF, HNRNPL, HOOK2, HOOK3, HOXA7, HOXC10, HOXC9, HOXD9, HPS1, HR, HRAS, HSD17B8, HSF1, HSF4, HSPA9, HTATIP2, HTATSF1, HTRA2, HTRA3, HTT, IBA57, ICMT, IDH3B, IER2, IER3, IFI27L1, IFT140, IGF1R, IGFBP2, IGFBP4, IGFBP6, IGFLR1, IK, IMP4, INF2, ING4, INO80E, INPP1, INPPL1, INTS1, INTS5, IPO4, IQCE, IRAK1, IRAK2, ISG20, ISYNA1, ITGA3, ITGB1BP1, ITPKC, JAG2, JMJD4, JMJD6, JMJD7, JOSD2, JUN, KANK2, KAT8, KATNAL1, KATNB1, KAZALD1, KBTBD12, KBTBD7, KCNIP3, KCNJ12, KCTD20, KIAA0319L, KIF13B, KIFC2, KLHDC8B, KLHL18, KLHL25, KLHL35, KLHL36, KMT5A, KRT7, KRTCAP2, LAG3, LAMA5, LAMC3, LAPTM4A, LARS1, LASP1, LATS2, LCMT1, LDHA, LDLRAD4, LDLRAP1, LEMD2, LENG1, LETM1, LGALS1, LIMK1, LMAN1, LMAN2, LMF1, LMF2, LOC102724197, LONRF2, LRFN4, LRP5, LRRC14, LRRC45, LRRC47, LRRC58, LRRC8D, LRRC8E, LRSAM1, LRWD1, LTBP3, LTBP4, LTBR, LYPLA2, M6PR, MACROH2A1, MAD1L1, MAD2L2, MAGEA2, MAGEA2B, MAGIX, MALL, MAN2B1, MAN2C1, MAP1S, MAP4, MAP4K2, MAPK11, MAPK12, MAPK8IP3, MAPKAPK5, MAPRE1, MARCKS, MARK1, MARK3, MARVELD1, MATK, MAU2, MAZ, MBD1, MBD3, MBOAT2, MCAT, MCFD2, MCM2, MCM7, MCPH1, MCRIP1, MCRIP2, ME1, MED12, MED8, METTL1, METTL21A, METTL25, METTL25B, METTL2B, METTL9, MFSD12, MGST1, MIB2, MIEF1, MIER2, MIMS1, MINDY2, MIS18BP1, MME, MMP17, MMP2, MMUT, MNS1, MOSPD3, MPC1, MPHOSPH8, MRC2, MRM1, MRPL12, MRPL16, MRPL17, MRPL23, MRPL38, MRPL4, MRPL41, MRPL53, MRPS11, MRPS21, MRPS26, MRPS34, MRPS6, MSH2, MSN, MT1E, MTAP, MTCH1, MTCP1, MTDH, MTG2, MTHFS, MTOR, MVD, MYBBP1A, MYBL2, MYD88, MYG1, MYH9, MYL12B, MYL5, MYL6, MYNN, MYO10, MYO1C, MZF1, MZT1, NAA10, NAA40, NADK, NAE1, NAGLU, NAGPA, NAGS, NANOS3, NARS1, NAT10, NAXD, NBAS, NCAPD2, NCDN, NCKIPSD, NDFIP2, NDOR1, NDUFA2, NDUFA7, NDUFAF6, NDUFAF8, NDUFV1, NECAB3, NEK6, NEK8, NELFE, NEURL4, NFKBIL1, NHERF1, NHERF2, NICOL1, NID2, NIPA2, NIPSNAP2, NISCH, NIT1, NKIRAS1, NKTR, NKX2-5, NME3, NMRAL1, NMT1, NOA1, NOC4L, NOL12, NOL3, NOL6, NONO, NOP9, NOTCH1, NPDC1, NPEPL1, NPLOC4, NPRL3, NR1D1, NR1H2, NR2F6, NRDC, NSMCE1, NSMF, NT5M, NUBPL, NUCB1, NUDCD3, NUDT16L1, NUDT17, NUF2, NUP188, NUP205, NUSAP1, NVL, NXPE3, OARD1, ODC1, OGFOD2, OPTN, ORAI2, OSBP, OSBPL2, OSBPL5, OSGIN1, OTUB1, OTULINL, OXR1, P2RX4, P2RX5, P3H1, P3H3, P4HB, P4HTM, PAAF1, PABPC1L, PABPN1, PAGR1, PANK4, PAPPA, PAQR6, PARD3, PARD6A, PARP6, PARS2, PATL1, PAXX, PC, PCBP2, PCBP4, PCDH17, PCED1B, PCM1, PCNX2, PCNX3, PCTP, PCYOX1, PDCD4, PDHB, PDIA3, PDIA4, PDLIM2, PDLIM7, PDPK1, PDXK, PDZD7, PELI3, PELP1, PEX10, PFAS, PFDN4, PFKL, PGBD1, PGF, PGLS, PGRMC1, PGS1, PHB1, PHC2, PHF20, PHLDA3, PHLDB2, PHYH, PI4KB, PID1, PIDD1, PIGG, PIGO, PIGQ, PIGS, PIK3CD, PIM3, PIN1, PINK1, PIP5K1A, PITHD1, PITPNM1, PITPNM3, PITX1, PKP3, PLCB3, PLD2, PLD3, PLEKHF1, PLEKHH3, PLEKHM2, PLOD1, PLPP2, PLXNB2, PLXND1, PMEPA1, PMS1, PNMT, PNPLA2, PNPLA6, PNPLA7, PNPO, PODN, PODXL2, POLD1, POLE4, POLL, POLM, POLR1D, POLR1G, POLR2F, POLR2H, POLR3A, POLR3K, POMT1, POMT2, POR, POU6F1, PPIA, PPIB, PPIC, PPIE, PPOX, PPP1R13L, PPP1R37, PPP2R1A, PPP2R2D, PPP2R3B, PPP2R5D, PPP4C, PPP4R3B, PPP5C, PPRC1, PRCC, PRDX3, PRDX4, PRELID1, PRELID2, PRH1, PRH2, PRKAR1B, PRKAR2A, PRKD3, PRKRIP1, PRMT5, PROC, PRPF8, PRPS2, PRPSAP1, PRR7, PRSS36, PSEN1, PSKH1, PSMC3, PSMD13, PSME4, PTBP1, PTDSS1, PTDSS2, PTGES2, PTK6, PTMA, PTPA, PTPRA, PTRH1, PTRHD1, PUS1, PWP2, PYCR1, PYCR2, PYCR3, PYGB, QKI, QSOX1, QTRT1, R3HCC1, R3HDM4, RAB11FIP1, RAB18, RAB20, RAB24, RAB31, RAB35, RAB40B, RAB40C, RAB6A, RABGGTA, RABL6, RAC1, RACK1, RAD18, RAD52, RAD54L, RAD9A, RAET1G, RALGDS, RASSF1, RBM10, RBM27, RBM42, RBM6, RCC2, RCCD1, RCE1, RCN1, RCN2, RECQL4, RELA, RER1, RETSAT, REX1BD, REXO4, RGP1, RHBDD2, RHBDD3, RHOF, RHOT2, RHOV, RHPN1, RIN1, RITA1, RNASEH2B, RNF126, RNF135, RNF138, RNF145, RNF166, RNF187, RNF25, RNF31, RNPEPL1, RPAP1, RPIA, RPL22, RPL22L1, RPL23, RPL35, RPL8, RPP14, RPP25, RPP38, RPS19BP1, RPS8, RPUSD1, RPUSD4, RRAGA, RRM1, RRM2, RRP1, RRP12, RTEL1, RTN4, RUSC1, RUVBL1, S100A16, S100A6, SAP30L, SARAF, SARM1, SART1, SCAMP3, SCARA5, SCARB1, SCLY, SCN1B, SCNM1, SCYL1, SDC1, SDF4, SDHAF1, SEC16A, SEC61A1, SECISBP2, SEL1L, SEMA4F, SERF2, SERINC2, SERINC3, SERP1, SERTAD3, SESN2, SETD1A, SETD6, SETD7, SETDB2, SF1, SF3A3, SF3B3, SFXN3, SGSH, SGSM2, SGTB, SH2B2, SH2D2A, SH3BP5L, SH3GL1, SHARPIN, SHISA5, SHPK, SHPRH, SIGMAR1, SIK1, SIL1, SIPA1, SKI, SKIC8, SLC15A4, SLC16A1, SLC16A3, SLC25A10, SLC25A11, SLC25A14, SLC25A20, SLC25A39, SLC25A43, SLC26A6, SLC29A1, SLC2A11, SLC2A4RG, SLC33A2, SLC35A4, SLC35B2, SLC38A5, SLC38A7, SLC39A3, SLC43A1, SLC46A1, SLC4A2, SLC50A1, SLC6A14, SLC75A1, SLC9B2, SLCO4A1, SLF2, SLTM, SMAGP, SMARCA4, SMARCB1, SMG5, SMIM29, SMOC1, SMOX, SMPD1, SMPD4, SMUG1, SMYD2, SMYD3, SMYD4, SMYD5, SNAP47, SNORC, SNRNP200, SNRNP70, SPECC1, SPEG, SPG7, SPINDOC, SPNS1, SPOCD1, SPR, SPRYD4, SPTBN2, SPTBN5, SPTSSA, SRA1, SRD5A1, SREK1, SRM, SRP19, SRRM2, SRRT, SRSF9, SRXN1, SSBP2, SSR4, SSRP1, ST3GAL1, ST3GAL4, ST6GALNAC4, ST6GALNAC6, ST8SIA5, STARD10, STAT3, STAT6, STK24, STK25, STRA6, STRN4, STT3A, STX4, STX6, STXBP1, STXBP2, STYXL1, SUDS3, SUMF2, SUN2, SURF1, SURF6, SUV39H2, SYF2, SYT7, TACO1, TAF7, TANGO6, TARBP2, TATDN2, TBC1D13, TBC1D3G, TBC1D7, TBL3, TBXT, TCEA2, TCF25, TCHP, TCTA, TCTN3, TDG, TECPR2, TECR, TEDC1, TEDC2, TELO2, TENT4B, TERF2IP, TERT, TFE3, TFPT, TFR2, TGFB3, THAP3, THAP7, THEM6, THG1L, THOC3, THOC5, THRAP3, TIGAR, TIMM13, TIRAP, TJAP1, TLE2, TM9SF1, TMC6, TMEM115, TMEM123, TMEM143, TMEM161A, TMEM167B, TMEM175, TMEM190, TMEM192, TMEM201, TMEM222, TMEM259, TMEM41A, TMEM63A, TMEM94, TMPPE, TMTC4, TMUB1, TNFAIP8, TNFRSF11A, TNFRSF12A, TNFRSF18, TNFRSF1B, TNIP2, TNPO3, TOB2, TOM1, TOMM34, TOP1MT, TOP3A, TOX2, TP53, TP53BP1, TPCN2, TPRA1, TRABD, TRABD2A, TRADD, TRAF3IP2, TRAF4, TRAF7, TRAPPC1, TRAPPC6A, TRIB3, TRIM3, TRIM35, TRIM46, TRIM47, TRMT112, TRMT44, TROAP, TRPM2, TSC2, TSLIG3C, TSN, TSPAN14, TSPAN3, TTC7A, TTLL12, TUBA1A, TUBB6, TUBGCP2, TUBGCP6, TUSC2, TUT1, TYK2, TYMP, TYMS, TYW3, U2AF1L4, UAP1L1, UBAC1, UBAP2L, UBE2B, UBE2J2, UBE2Q1, UBL3, UBL7, UBTF, UCKL1, UFC1, UFSP1, UGCG, UGDH, ULK1, UNC119B, UNC45A, UQCR10, UQCRFS1, URB1, URM1, UROS, USH1C, USP19, USP20, USP22, USP36, USP4, USP7, UST, UTP20, VARS1, VARS2, VCL, VEGFB, VPS25, VPS26A, VPS36, VWCE, WDR13, WDR18, WDR24, WDR27, WDR5, WDR6, WDR81, WDR90, WRAP53, XPC, XPO7, XRCC3, XXYLT1, YARS2, YBX3, YDJC, YES1, YIF1B, YWHAQ, YWHAZ, ZBTB3, ZBTB35, ZBTB48, ZDHHC16, ZDHHC24, ZDHHC3, ZDHHC9, ZFAND5, ZFAND6, ZFYVE1, ZFYVE19, ZGLP1, ZHX3, ZMYM3, ZMYND10, ZNF16, ZNF276, ZNF296, ZNF302, ZNF337, ZNF341, ZNF394, ZNF445, ZNF48, ZNF511, ZNF526, ZNF530, ZNF564, ZNF664, ZNF689, ZNF692, ZNF773, ZNF775, ZNF839, ZNHIT2, ZSWIM8
